Paper: PMC7910294
Gene lists read by software from the paper's tables and supplementary files (Rummagene). Names were converted to human gene symbols, whatever the organism studied; row order is not kept.

Column: 42003_2021_1787_MOESM5_ESM.xlsx-Fig3e-m-Unnamed_0
Caption: Supplementary Data 3
Genes (6): CCL2, CCL5, CX3CL1, ICAM1, IL6, VCAM1
